Paper: PMC7032210
Gene lists read by software from the paper's tables and supplementary files (Rummagene). Names were converted to human gene symbols, whatever the organism studied; row order is not kept.

Column: main.nxml--Formulation; main.nxml--Formulations
Caption: correlation coefficient (R2) was chosen to define the approximation accuracy of an individual model (**Table 3**)  Mathematic modeling and drug release kinetics from EL beads, analyzed by linear regression analysis(R2)F120 minF2F3F4F5F6F7F8F9F10F11
Genes (9): F8, F11, F10, F9, F7, F3, ATP5PF, F2, F5
